Paper: PMC11978174
Source: Rummagene, which extracts columns of genes from supplementary tables. Genes are given as human symbols even where the study used another organism, and not in the table's order.

Column: 12885_2025_14012_MOESM1_ESM.xlsx-Sheet1-probe
Genes (299): DKK1, SLC22A17, IGFBP5, PTPRZ1, AP1S2, PLXNC1, MT-ND1, TNFAIP3, TSPAN10, RNF13, HHATL, SHTN1, DPP7, LPL, SF3A2, HIF1A, ACKR1, AGPAT2, CPEB2, ALDH1A1, PDLIM3, ITGB8, SCRG1, PLOD2, MAGEA6, CTLA4, FABP7, C11orf96, CSAG1, FCMR, STX2, NCAPG, MMP16, EFS, TSNAX, EPHX1, OLFM1, LRATD2, FZD9, KREMEN2, HSPB1, CTSD, TPBGL, MACROD1, CKB, SPARCL1, ARL2, RECQL, TFRC, TGFBR1, ROBO1, MT-CYB, COMTD1, ITGA10, THEMIS2, PNMA6A, EFHD1, ENTHD1, PRIMA1, PDGFA, TMEM38B, CTHRC1, ALDH1A3, GPX1, PLEKHA5, FSTL3, EEA1, METTL26, UGCG, TCN2, ENPP2, ST8SIA6, SPP1, ATP6V0D2, CDK2, GPAT3, CHIT1, KIF23, CCDC85B, SPRY4, OCA2, LIMS2, WIPI1, RNF182, UHMK1, CHL1, SLCO4A1, C21orf91, TSPO, MAL, GFRA3, POSTN, ATP1B1, REEP3, COL9A3, CHCHD10, TGDS, CTNNAL1, EPS8L2, ADAM9, DUSP10, RNASE1, PPDPF, ZNF432, PGCKA1, BRSK2, DPH3, C1QTNF3, LGALS1, AKAP12, CDCA2, PSENEN, MSC, SMARCA1, PFN2, BAALC, LOXL4, EMP3, CHADL, CDK1, TRIQK, TNPO1, TFAP2C, SERPINA5, SERPINE2, MFSD12, PYROXD2, FGFBP2, HMCN1, NID1, XYLT1, LOXL3, RPL18, USP14, NUDT8, CMTM5, SIGIRR, HCN2, PMAIP1, MASTL, NICOL1, OCEL1, PRUNE2, OSGIN1, KCNAB2, ATP5F1D, ITIH5, MAPK4, GMPR, PLSCR1, RENBP, MAGEA3, CRISPLD1, CFD, CTXND1, FNDC10, ZFYVE16, PTPRG, REEP6, IFIH1, SESN3, GPX7, HS3ST2, CA14, NT5E, FAM114A1, CYGB, CREM, OSTM1, DIPK1C, FN3K, NR4A3, NDRG1, CDC42EP1, CCN5, GMNN, GSR, DLL3, KLF6, ITIH6, RASIP1, MYEOV, MAGEA12, EMILIN1, SLC16A6, GPR137B, CAP2, SLC39A14, ISG20, NRTN, CKS2, COL11A2, FZD6, HCFC1R1, RTN4R, ZNF358, SLAMF7, CRYZ, CXCL11, GNG2, TMEM160, SCAND1, MDFI, BTG3, ZNF365, SOX18, ANGPTL7, GPC4, PAEP, TSPAN7, MT-ND3, ANKRD28, TMEM123, RPS15, EPHB3, SDC2, LAP3, CORO2B, MGAT5B, ENTPD4, MT-CO1, MME, APOE, KCTD9, NELL1, PRDM7, NMRK2, MOSPD1, SFRP1, AZGP1, LGI4, HES4, SLC7A4, MGP, GSTP1, NOP53, TAP2, ATP1B2, CD164, PALM, LAMA4, NFATC2, RPL28, F5, PBK, IFT81, MAP4K3, ELOVL2, CAPG, SNTA1, RLBP1, BIRC7, RPL13, ACSL3, FZD7, KRAS, STAT1, POU3F3, L1CAM, PI15, JUND, UCP2, IGFBP2, CXCL13, H2AJ, SNX22, DCBLD2, KCNJ10, OPTN, SEMA3D, MAGEC2, ZCCHC9, PPP1CB, LAMA1, MT-CO3, BAAT, MAGEC1, GPR37, PDP1, TNFRSF21, ITGB3, CYBRD1, WNK4, PRRX1, GOLT1B, CYP7B1, LYPD1, MT-ND4, IGFBP3, RNF208, SEMA6A, PCDH7, IL32, CEP55, ARRDC3, TFF3, SV2A, CACNA1H, TUBB4A
